Paper: PMC4433260
Source: Rummagene, which extracts columns of genes from supplementary tables. Genes are given as human symbols even where the study used another organism, and not in the table's order.

Column: pone.0126242.s008.xlsx-Sheet1-Unnamed_3
Caption: identified 43 unique acetyllysine-containing peptides on 31 proteins (complete quantitation can be found in **S1 Table**)  Summary of iTRAQ quantification of manually validated acetyllysine peptides identified in the HepG2 insulin time course analyses.(XLSX)  Click here for additional data file
Genes (26): CALR CENPE DDX60L EEF2 EIF5A ENO1 FASN FAU GAPDH H2AX H2AZ1 H2BC1 H2BC21 H2BC3 H3-3A H4C1 HMGA1 HSP90AB1 HSPA9 METTL15 NPM1 P4HB RSF1 SMARCA2 TRIM33 TULP3

Column: pone.0126242.s009.xlsx-Sheet1-Unnamed_2
Caption: This analysis resulted in the identification of 84 unique acetyllysine-containing peptides on 61 proteins (**S2 Table**)  Summary of iTRAQ quantification of manually validated acetyllysine peptides identified in the A549 EGF and IGF time course analyses(XLSX)  Click here for additional data file
Genes (46): ACTA1 AHNAK AKR1C1 ALDOA ANXA2 CLTC COL25A1 CPLX1 DDX5 EEF1G EEF2 ENO1 G6PD GAPDH GARNL3 H2AJ H2AZ2 H2BC14 H2BC21 HNRNPA1 HSPA9 ING4 IQGAP2 JADE2 JPH2 KRT18 KRT8 MACROH2A1 MAP3K10 MSN NME1 NPM1 NUMA1 PFN1 PKM PMFBP1 PTMS RYR3 SCN10A SLC25A5 SLC3A2 SMC3 SPTY2D1 TAGLN2 TAS2R5 TKT

Column: pone.0126242.s010.xlsx-Sheet1-Unnamed_3
Caption: then processed for MS analysis. We identified 39 unique acetyllysine-containing peptides on 23 proteins (**S3 Table**)  Summary of SILAC quantification of manually validated acetyllysine peptides identified in the DLD (+/-) EGF analyses.(XLSX)  Click here for additional data file
Genes (18): EEF1G ENO1 GAPDH H2AZ1 H2BC21 HDHD3 HMGCL HNRNPA1 JADE2 KRT18 KRT8 NAA30 NAA50 NPM1 PFN1 PPIA SMC3 VEGFA
